Source: Rummagene, which extracts columns of genes from supplementary tables. Genes are given as human symbols even where the study used another organism, and not in the table's order.

Genes (12): APEX1, BLM, BRIP1, CNBP, DHX36, DHX9, DNA2, ERCC2, MAZ, POT1, RBM4, WRN
Column: 13578_2023_Article_1074.pdf-2-Name

Paper: PMC10303365
